Gene lists read by software from the paper's tables and supplementary files (Rummagene). Names were converted to human gene symbols, whatever the organism studied; row order is not kept.

Genes (11): CD276 CD34 CD36 CDH5 ICAM1 KDR MCAM PECAM1 TNFRSF9 VCAM1 VWF
Column: 6604383a.nxml--Unnamed_0
Caption: but also on a subset of activated T-cells, and melanomas (Elshal et al, 2005). **Table 1**  Markers used in CEC assaysCD31CD34CD36CD54CD62-ECD62-PCD105CD106CD137CD144CD146CD202bCD276CD309VWFUEA-1DiL-AcLDL

Paper: PMC2410112
